Paper: PMC11854450 (part 1 of 4)
Gene lists read by software from the paper's tables and supplementary files (Rummagene). Names were converted to human gene symbols, whatever the organism studied; row order is not kept.

Column: CB-006-D5CB00017C-s003.xlsm-Summary-mapped_genes
Genes (294): ACTA2, ACTB, ACTBL2, ACTG1, ACTL6B, ACTN4, ACTR1A, ACTR1B, ADARB1, AHCYL1, AHCYL2, AKR7A3, ALDOC, AMMECR1, ANKHD1, ANP32A, AP1B1, AP2A2, AP2B1, ARFGEF1, ARL8B, ARPC1A, ATP1A1, ATP1A2, ATP2A2, ATP2A3, ATP6V1B1, AURKC, B3GNT8, BCL11A, BOD1, CAMK2B, CAMK2G, CASP3, CASP4, CBS, CBX3, CBX5, CCT4, CCT5, CCZ1, CDK11A, CDK11B, CDK13, CDK2AP1, CDK2AP2, CELF1, CELF2, CHD4, CHD5, CHD6, CHD8, CLGN, CLIC4, CLTA, CLTC, CLTCL1, COPG1, CORO1C, CORO6, CREBBP, CSTF2, CTBP2, CUL4B, CYFIP1, DDTL, DDX17, DDX19A, DDX19B, DDX39B, DDX3Y, DDX5, DGKH, DNAJB1, DNAJB4, DYNC1LI2, DYNLL1, DYNLL2, DYRK1B, EEF1A1, EEF1A2, EIF1B, EIF3C, EIF3CL, EIF4G3, EIF5AL1, ENO3, EZH1, FAHD2A, FAM120C, FAM76A, FASN, FLNB, FLNC, FMNL2, GBP3, GIT2, GLUD1, GLUD2, GMEB1, GMEB2, GMFB, GNAI1, GNAL, GNB2, GNB4, GNPDA2, GRK2, GRK3, GSK3A, GSK3B, GSPT1, GSPT2, GTF2H2C, HMGB1, HMGB2, HNRNPA1L2, HNRNPC, HNRNPH1, HNRNPH2, HNRNPL, HNRNPLL, HNRNPR, HPCA, HPCAL1, HSPA1B, HSPA4L, IL2, ILF3, IRF2BP2, KDM5D, KIF4B, KLC3, KPNA1, KPNA3, KPNA7, LDB2, LIMS2, LMBRD2, LUC7L, MAP1B, MAP2K1, MAP2K2, MAP2K6, MAP4, MAPK1, MAPK10, MAPK8, MAPT, MBNL2, METTL2A, MIA2, MINK1, MTA1, MTA3, MTHFD1L, MYH10, MYH11, MYL12A, MYL6, MYL6B, MYO1A, MYO1B, MYO1D, MYO1G, MZT2A, NAA16, NACC1, NACC2, NCK2, NME1, NME2, NUDT11, NXT2, OSBP2, OXSR1, PABPC1, PABPC4, PABPN1, PAK1, PARD3, PARD3B, PAX9, PCBP1, PCBP3, PDIA4, PDS5B, PFKFB3, PFKL, PGK2, PGRMC2, PIAS3, PITPNA, PITPNB, PLS1, PLS3, POM121, PPIA, PPP2CB, PPP2R1A, PPP2R1B, PPP2R2B, PRKAA1, PRKAA2, PRKCA, PRKCB, PRKCG, PRRC2A, PUM2, PYCR1, RAB3IL1, RAC1, RAC3, RALYL, RBM23, RBM4, RBM4B, RDX, RHOA, RHOC, RHOQ, RNF2, ROCK2, RPL10L, RPL3L, RPS27L, RPS4Y2, RPS6KA3, RRAGD, SAFB, SAFB2, SATB2, SEC23A, SEC24D, SHMT1, SHMT2, SLC25A4, SLC25A5, SLC25A6, SLFN13, SLK, SMARCA2, SMARCC2, SMC1A, SNRPB, SNRPN, SP1, SRSF4, SRSF6, STAG1, STAG2, STK10, STK38L, STK39, STRBP, SYNCRIP, TAF9B, TBPL2, TCEA2, THBS2, TLE4, TLK1, TLN2, TNPO2, TOP2A, TOP2B, TPM2, TPM4, TRIM33, TSLIG3A, TUBA1B, TUBA4A, TUBB2A, TUBB4A, TUBG1, TUBG2, TWF1, TXLNA, TXLNG, TXNDC5, U2AF1, UBE2A, UBE2D2, UHRF2, USP27X, USP51, USP9X, USP9Y, UTP14A, VAV3, ZFP36L1, ZNF564, ZNF627, ZNF709

Column: CB-006-D5CB00017C-s003.xlsm-2023_05_09_5-Gene
Genes (1969): AAR2, AARS1, AARSD1, ABCD3, ABCE1, ABCF1, ABHD12, ABI3, ABRAXAS1, ACAA1, ACADVL, ACAP1, ACAT1, ACAT2, ACD, ACIN1, ACLY, ACO1, ACO2, ACOT7, ACSF2, ACSF3, ACSL4, ACTB, ACTBL2, ACTG1, ACTG2, ACTL6A, ACTN1, ACTR10, ACTR1B, ACTR2, ACTR3, ACTR5, ACTR6, ACYP2, ADA, ADAR, ADAT2, ADD1, ADH5, ADI1, ADK, ADO, ADPRS, ADRM1, ADSL, ADSS2, AFG2A, AFG2B, AGK, AGPS, AHCYL1, AHSG, AIMP2, AIP, AKAP1, AKAP8L, AKR1A1, AKR1B1, AKR7A2, AKT2, AKT3, ALAD, ALB, ALDH16A1, ALDH18A1, ALDH5A1, ALDH6A1, ALDOA, ALDOC, ALG3, ALKBH5, AMPD2, ANAPC5, ANAPC7, ANKFY1, ANKLE2, ANKRD17, ANKRD28, ANKRD50, ANKRD54, ANLN, ANP32B, ANP32E, ANXA1, ANXA11, ANXA2, ANXA6, ANXA7, AP1B1, AP1G1, AP3D1, APIP, APOBR, ARAF, ARF4, ARF5, ARFGAP1, ARFGAP3, ARFGEF2, ARHGAP30, ARHGAP45, ARHGEF1, ARHGEF18, ARHGEF2, ARHGEF6, ARHGEF7, ARID1A, ARID2, ARK2N, ARL6IP4, ARMC6, ARMC8, ARNT, ARPC1B, ARPC2, ARRB1, ASMTL, ATAD1, ATAD2, ATF7IP, ATG14, ATG3, ATG4B, ATIC, ATOX1, ATP13A1, ATP1A1, ATP1A2, ATP1A3, ATP2A2, ATP2A3, ATP5F1A, ATP5F1C, ATP5F1E, ATP5MF, ATP5PD, ATP6V1A, ATP6V1B2, ATP6V1C1, ATP6V1G1, ATP6V1H, ATXN10, ATXN2, ATXN2L, ATXN7L3B, AURKB, B3GNT8, BACC1, BAG1, BAG3, BAG6, BAZ1B, BCAP29, BCAS2, BCAS3, BCAT2, BCCIP, BCL11B, BCLAF1, BID, BLM, BLOC1S3, BLOC1S5, BLVRA, BMI1, BMS1, BOD1L1, BOLA1, BOLA3, BOP1, BPNT1, BPTF, BRAP, BRAT1, BRD4, BRD7, BRIX1, BRMS1, BTAF1, BTF3, BUB1B, BUB3, BZW2, C12orf57, C15orf40, C17orf75, C1orf35, C2CD2L, C2orf69, C8orf33, C9orf78, CABIN1, CACUL1, CACYBP, CAD, CALCOCO2, CALR, CAMK2B, CAMK2G, CAMK4, CAMSAP1, CAND1, CAP1, CAPNS1, CAPZA1, CAPZA2, CAPZB, CARM1, CARMIL2, CARS1, CASP2, CASP5, CASP6, CASP7, CAST, CBFA2T3, CBL, CBS, CBX3, CBX4, CBX5, CBX8, CCAR1, CCAR2, CCDC117, CCDC22, CCDC25, CCDC28A, CCDC28B, CCDC9, CCDC91, CCDC97, CCND3, CCNT1, CCP110, CCS, CCT2, CCT3, CCT4, CCT5, CCT6A, CCT7, CCT8, CDAN1, CDC16, CDC37, CDC40, CDC42, CDC73, CDCA8, CDK11A, CDK16, CDK2, CDK2AP2, CDK4, CDK5RAP3, CDK6, CDKAL1, CDKN1B, CDKN2AIP, CDT1, CELF1, CELF2, CENPH, CENPU, CENPV, CEP131, CEP55, CEP85, CEP97, CFL1, CGGBP1, CHAF1A, CHAMP1, CHCHD3, CHD1, CHD4, CHD5, CHEK2, CHERP, CHI3L2, CHMP5, CHORDC1, CHST12, CHUK, CIAO1, CIAPIN1, CISD2, CISD3, CKAP2, CKAP5, CLCN3, CLIC1, CLIC2, CLIC4, CLNS1A, CLTA, CLTB, CLTC, CLTCL1, CLUH, CMAS, CMPK2, CMSS1, CMTR1, CNBP, CNN2, CNOT1, CNOT10, CNOT12, CNOT2, CNOT4, CNP, COASY, COG1, COG7, COG8, COMMD6, COMT, COPB1, COPB2, COPG1, COPS3, COPS6, COPS7B, CORO1A, CORO1B, CORO1C, CORO6, CORO7, CPNE1, CPNE3, CPSF2, CPSF4, CPSF6, CPT1A, CPTP, CRBN, CRIP1, CRKL, CRYZ, CS, CSDE1, CSE1L, CSK, CSNK2A2, CSNK2B, CSRP1, CSTB, CSTF2, CSTF2T, CSTF3, CTBP1, CTCF, CTDP1, CTIF, CTPS1, CTR9, CTSB, CTTN, CTU1, CUL3, CUL4A, CUL4B, CUX1, CWF19L1, CXorf38, CYFIP2, DARS1, DAXX, DAZAP1, DBNL, DCAF1, DCAF5, DCAF8, DCK, DCP1A, DCP1B, DCPS, DCTN1, DCTN3, DCTPP1, DCUN1D1, DCXR, DDA1, DDAH2, DDB1, DDB2, DDHD2, DDX1, DDX17, DDX19B, DDX20, DDX23, DDX24, DDX27, DDX39A, DDX39B, DDX3X, DDX4, DDX46, DDX5, DDX51, DDX52, DDX54, DDX59, DEFB129, DEK, DENND1C, DENND4A, DENND4C, DENR, DERA, DFFA, DFFB, DGCR8, DGKA, DGKH, DHFR, DHRS4, DHX15, DHX16, DHX30, DHX36, DHX37, DHX40, DHX8, DHX9, DIAPH1, DIDO1, DIS3, DLD, DLGAP5, DNAAF5, DNAJA1, DNAJA2, DNAJB1, DNAJB4, DNAJC21, DNAJC7, DNM1, DNM1L, DNM2, DNMT1, DOCK10, DOCK2, DOCK7, DOK1, DPP3, DPYD, DPYSL2, DRAP1, DRG1, DSN1, DSTN, DTL, DTNBP1, DTWD2, DTX3L, DTYMK, DUS3L, DUT, DYNC1H1, DYNC1LI1, DYNLL2, DYRK1A, E2F4, ECH1, ECHS1, ECI2, EDC3, EDC4, EEF1A1, EEF1A2, EEF1B2, EEF1E1, EEF1G, EEF2, EEFSEC, EFL1, EFTUD2, EGLN1, EI24, EIF1AD, EIF2A, EIF2B1, EIF2B3, EIF2D, EIF2S1, EIF2S3, EIF3A, EIF3B, EIF3C, EIF3D, EIF3F, EIF3G, EIF3K, EIF3M, EIF4A1, EIF4E, EIF4ENIF1, EIF4G1, EIF4G2, EIF5A, EIF5B, EIF6, EIPR1, ELAC2, ELAVL1, ELF2, ELL, ELMO1, ELOA, ELOC, ELOVL5, ELP4, ENO1, ENOSF1, EP300, EP400, EPRS1, EPS15, EPS15L1, ERAP1, ERC1, ERCC3, ERCC5, ERI1, ERI3, ERMP1, ERO1A, ESD, ESS2, ESYT1, ESYT2, ETFB, ETHE1, ETS1, ETV6, EXOC1, EXOC5, EXOC6B, EXOSC10, EXOSC4, EXOSC5, EXOSC6, EXOSC9, EZH2, FABP5, FAF2, FAM110A, FAM117B, FAM120A, FAM120C, FAM91A1, FANCI, FARSB, FASN, FBL, FBXO42, FBXO46, FBXO5, FCHO1, FDFT1, FERMT3, FGFR1OP2, FHL1, FHOD1, FIP1L1, FKBP1A, FKBP3, FKBP4, FKBP5, FKBP8, FLII, FLNA, FLNB, FLNC, FLYWCH2, FMNL1, FMR1, FN3KRP, FNBP1, FNBP4, FOXK1, FRG1, FRYL, FTO, FTSJ1, FTSJ3, FUBP1, FUBP3, FUS, FXR1, FYTTD1, G3BP1, G6PD, GABPA, GABPB1, GAK, GALK1, GAMT, GAPDH, GAPDHS, GAPVD1, GART, GATAD2B, GBE1, GBF1, GCAT, GCN1, GDI2, GET3, GFPT1, GID8, GIMAP1, GIMAP5, GIT1, GLCCI1, GLO1, GLRX, GLRX5, GLUD2, GMFG, GMIP, GMPPA, GMPPB, GMPR2, GMPS, GNAI2, GNAI3, GNAS, GNB1, GNB1L, GNB2, GNL1, GNL2, GNL3, GNL3L, GNPAT, GOLGA3, GOLGA4, GOSR2, GOT1, GOT2, GPATCH1, GPATCH2, GPATCH8, GPHN, GPI, GPKOW, GPS1, GPX1, GPX4, GRB2, GRHPR, GRIPAP1, GRK3, GRK4, GRPEL1, GSDMD, GSE1, GSK3A, GSK3B, GSPT1, GSPT2, GSR, GSTCD, GSTK1, GSTO1, GSTP1, GTF2B, GTF2E2, GTF2H1, GTF2I, GTF3C1, GTF3C2, GTSF1, GYS1, HABP4, HADHA, HADHB, HARS1, HAT1, HAUS5, HCCS, HCFC1, HDAC1, HDAC4, HDAC7, HDGF, HDGFL2, HDLBP, HEATR3, HECTD1, HEMGN, HENMT1, HERC4, HGH1, HGS, HINT1, HIRIP3, HJURP, HK1, HK2, HLTF, HMCES, HMGB2, HMGB3, HMGCL, HMGCS1, HNRNPA1, HNRNPA2B1, HNRNPA3, HNRNPAB, HNRNPD, HNRNPDL, HNRNPF, HNRNPH1, HNRNPH2, HNRNPK, HNRNPL, HNRNPLL, HNRNPM, HNRNPR, HNRNPU, HNRNPUL1, HNRNPUL2, HP1BP3, HPCA, HPRT1, HSD17B10, HSD17B4, HSDL1, HSDL2, HSP90AB1, HSP90B1, HSPA2, HSPA4, HSPA4L, HSPA6, HSPA8, HSPA9, HSPD1, HSPH1, HTATSF1, HUWE1, IARS1, IARS2, IBA57, ICAM3, IDH1, IDH2, IDH3A, IDH3B, IFI16, IFIT5, IFT27, IGF2BP3, IKBKG, IKZF1, IL32, ILK, ILKAP, IMPA1, IMPDH1, IMPDH2, INCENP, INF2, INPP4A, INPP5K, INTS1, INTS10, INTS12, INTS2, INTS4, INTS6, INTS7, INTS9, IPO4, IPO5, IQGAP1, IRAK4, IREB2, IRF2, IRF2BP1, IRF2BP2, IRF2BPL, IRF3, IRGQ, ISCU, IST1, ITPR3, IVNS1ABP, IWS1, JPT2, KANSL1, KANSL3, KARS1, KAT14, KATNB1, KBTBD11, KCNAB2, KCTD5, KDM1A, KDM2A, KDM3A, KDM3B, KDM4A, KDM5C, KDSR, KHSRP, KIF14, KIF22, KIF23, KIF2A, KIF2C, KIF3A, KIF4A, KIF5B, KIF5C, KIFC1, KIN, KLC1, KMT2D, KNL1, KPNA2, KPNA6, KTN1, L2HGDH, LAP3, LARP1, LARP4, LARP4B, LARS1, LAS1L, LASP1, LCK, LCMT1, LCP1, LDHA, LDHB, LEF1, LEMD3, LEO1, LGALS3BP, LGMN, LIG1, LIG3, LIMD1, LLGL1, LNPK, LONP1, LPP, LPXN, LRBA, LRPPRC, LRRC40, LRRC41, LRRC47, LRRC58, LRRC59, LRRFIP1, LSM14A, LSM7, LTA4H, LUC7L2, LUC7L3, LUZP1, LYAR, LYPLA2, LYPLAL1, LYSMD1, LYSMD2, MACROD1, MAEA, MALT1, MAP1A, MAP1S, MAP2K1, MAP2K3, MAP2K4, MAP2K5, MAP2K7, MAP3K4, MAP4, MAP4K1, MAP7D1, MAPK9, MAPKAPK2, MAPRE1, MAPRE3, MAPT, MARK4, MAT1A, MAT2A, MAT2B, MATR3, MAVS, MBNL1, MCCC2, MCM2, MCM3, MCM3AP, MCM4, MCM5, MCM6, MCM7, MCMBP, MCTS1, MDC1, MDH1, MDH2, MDN1, MECR, MED1, MED12, MED15, MED20, MED23, MED30, MED31, MED4, MEPCE, METAP1, METTL16, MGA, MGME1, MICAL1, MICALL1, MIDEAS, MIF, MINDY3, MKI67, MKLN1, MKRN3, MLKL, MMAA, MMAB, MMS19, MORC3, MPI, MPP1, MPP2, MPST, MRGBP, MRM3, MRPL12, MRPL14, MRPL37, MRPL44, MRPL47, MRPL58, MRPS18A, MRPS5, MRPS6, MRPS7, MRTFB, MTA2, MTA3, MTCH2, MTFR1L, MTHFD1, MTHFD1L, MTMR12, MTR, MVB12A, MVD, MYBBP1A, MYH1, MYH10, MYH11, MYH9, MYL6B, MYO18A, MYO1A, MYO1D, MYO1G, MYO7B, NAA10, NAA15, NAA25, NAA38, NACC1, NACC2, NADK2, NADSYN1, NANS, NAP1L4, NAPA, NARF, NARS1, NASP, NCAPD2, NCAPD3, NCAPG, NCAPH, NCAPH2, NCBP1, NCKAP1L, NCOR1, NDC80, NDUFA5, NDUFAF4, NDUFS6, NDUFV1, NEK7, NEK9, NEURL4, NEUROD6, NF1, NFATC2, NFATC2IP, NFKB1, NFKB2, NFRKB, NFU1, NFXL1, NGLY1, NHERF1, NHP2, NIFK, NIPBL, NIPSNAP1, NIPSNAP2, NIT1, NIT2, NKRF, NME1, NME2, NMT2, NOL10, NOL6, NOM1, NONO, NOP16, NOP2, NOP56, NOP58, NOPCHAP1, NOSIP, NPAT, NPLOC4, NPM1, NR2C2AP, NRBF2, NSA2, NSF, NSRP1, NSUN2, NSUN5, NSUN6, NT5DC1, NTPCR, NUBP1, NUBP2, NUCLEOLIN, NUDCD1, NUDT15, NUDT8, NUFIP2, NUMA1, NUP107, NUP153, NUP155, NUP160, NUP188, NUP210, NUP214, NUP50, NUP62, NUP85, NUP93, NUP98, NUSAP1, NXF1, NXT1, OARD1, OBI1, OGA, OGFR, OGT, OLA1, OPA1, OPA3, OR2G6, ORC5, OSBP, OSBPL11, OSGEP, OTUD6B, OTULIN, OXCT1, OXSR1, P4HA1, P4HB, PA2G4, PABPC4, PAF1, PAFAH1B1, PAFAH1B3, PAICS, PAIP1, PAK2, PAK4, PAPOLG, PAPSS1, PARD3B, PARG, PARK7, PARN, PARP1, PARP10, PARP12, PARP14, PARP9, PATL1, PAXX, PBK, PCBP1, PCBP2, PCBP3, PCCB, PCIF1, PCK2, PCLAF, PCM1, PCNA, PCYT1A, PDCD2L, PDCD4, PDCD6IP, PDE12, PDE3B, PDF, PDGFRA, PDHA1, PDHB, PDLIM1, PDLIM5, PDPR, PDS5A, PDS5B, PEBP1, PELO, PEPD, PES1, PEX1, PEX11B, PEX19, PFAS, PFDN5, PFKFB4, PFKL, PFKP, PFN1, PGAM5, PGD, PGK1, PGLS, PGM3, PGP, PHACTR4, PHAX, PHC2, PHF3, PHF5A, PHGDH, PHKB, PHRF1, PI4KB, PIAS4, PIGH, PIK3CD, PIN1, PITPNA, PITPNB, PITRM1, PKM, PKNOX1, PLAA, PLCG1, PLCG2, PLCL2, PLEC, PLEKHA2, PLEKHA5, PLEKHA7, PLEKHO1, PLG, PLIN3, PLOD1, PLPBP, PM20D2, PMF1, PML, PMPCA, PMVK, PNO1, PNP, PNPLA6, PNPLA8, PNPO, POGZ, POLA1, POLA2, POLD1, POLD2, POLD3, POLDIP2, POLDIP3, POLE, POLE4, POLR1D, POLR1G, POLR2B, POLR2M, POLR3B, POLRMT, POMP, POP1, POTEI, PPA1, PPA2, PPAT, PPIA, PPIAL4A, PPIG, PPIH, PPIL4, PPM1B, PPM1G, PPME1, PPP1CC, PPP1R11, PPP1R18, PPP2R1A, PPP2R1B, PPP2R2D, PPP2R5D, PPP2R5E, PPP3CB, PPP4R2, PPP5C, PPP6R1, PPP6R2, PPP6R3, PQBP1, PRAF2, PRDX1, PRDX3, PRDX4, PRDX5, PRDX6, PREB, PREP, PRKAA1, PRKAR1A, PRKCB, PRKCQ, PRKCSH, PRKD2, PRKDC, PRKRA, PRMT1, PRMT2IP, PRMT5, PRPF19, PRPF31, PRPF38A, PRPF38B, PRPF4, PRPF6, PRPF8, PRPS1, PRPSAP1, PRPSAP2, PRR3, PRRC2A, PRRC2C, PSAP, PSAT1, PSIP1, PSMA4, PSMA5, PSMA6, PSMB10, PSMB2, PSMB3, PSMB7, PSMC1, PSMC2, PSMC3, PSMC4, PSMC5, PSMD1, PSMD10, PSMD13, PSMD2, PSMD3, PSMD4, PSMD7, PSMD8, PSMD9, PSME1, PSME2, PSME3, PSMG1, PSMG2, PTBP1, PTBP3, PTCD3, PTGES3, PTPN1, PTPN11, PTPN23, PTPN6, PTPN7, PTPRC, PUF60, PUM1, PUM2, PURB, PUS7, PXN, PYCR1, PYCR2, PYGB, QTRT2, RAB11FIP1, RAB11FIP5, RAB14, RAB21, RAB27A, RAB2B, RAB8B, RABEPK, RABGGTA, RABL6, RAC1, RAC2, RAC3, RACK1, RAD21, RAD9A, RAE1, RAF1, RALYL, RAN, RANBP1, RANBP10, RANBP2, RANBP3, RANBP9, RANGAP1, RAP1GAP, RAP1GAP2, RAP1GDS1, RARS1, RASAL3, RASSF2, RB1, RBBP4, RBBP7, RBM12B, RBM25, RBM26, RBM33, RBM38, RBM39, RBM4B, RBM5, RBMXL1, RBPJ, RCAN1, RCC2, RCHY1, RCSD1, RDX, RECQL, RECQL5, REEP5, RELA, RERE, REXO4, RFC1, RFC2, RFC3, RFC5, RFTN1, RGPD2, RGPD8, RHOA, RHOC, RIF1, RIGI, RING1, RIOK3, RIOX2, RIPK1, RMND5A, RNASEH2A, RNASEH2B, RNASEH2C, RNF114, RNF126, RNF169, RNF181, RNF2, RNF20, RNF213, RNF214, RNF40, RNF7, RNGTT, RNH1, RNMT, RNPEP, RO60, ROCK1, ROCK2, RPA1, RPA3, RPAP1, RPAP2, RPAP3, RPGR, RPL10, RPL10A, RPL11, RPL12, RPL13A, RPL14, RPL17, RPL18, RPL18A, RPL23, RPL24, RPL27A, RPL28, RPL3, RPL30, RPL32, RPL34, RPL36, RPL36AL, RPL37, RPL37A, RPL4, RPL6, RPL7, RPL8, RPL9, RPLP0, RPLP1, RPN1, RPP30, RPRD1B, RPRD2, RPS11, RPS12, RPS14, RPS15A, RPS16, RPS17, RPS2, RPS20, RPS21, RPS26, RPS27, RPS27A, RPS28, RPS29, RPS3, RPS3A, RPS5, RPS6, RPS6KA1, RPS8, RPSA, RRBP1, RRM1, RRP1, RRP12, RRP1B, RRP9, RRS1, RSBN1, RSBN1L, RSL1D1, RSRC2, RTF1, RTF2, RTN3, RTN4, RTRAF, RUFY1, RUVBL2, RXRB, SAAL1, SAE1, SAFB2, SAMM50, SAP130, SAP30, SAP30BP, SART1, SART3, SATB1, SBF1, SBNO1, SCAF1, SCAF11, SCCPDH, SCML2, SCRIB, SCRN1, SCYL1, SDE2, SDHAF3, SDHB, SEC13, SEC23B, SEC23IP, SEC24B, SEC24C, SEC24D, SEC61B, SEC61G, SEC63, SEPHS1, SERBP1, SERPINB8, SETD2, SF1, SF3A1, SF3A3, SF3B1, SF3B3, SF3B5, SF3B6, SFN, SGF29, SGPP1, SGTA, SH2D1A, SH3BP1, SH3GL1, SH3PXD2B, SHMT1, SHMT2, SHTN1, SIPA1, SIRAL1, SIRT1, SIVA1, SKA1, SKA3, SKIC2, SKP1, SLAIN2, SLBP, SLC1A5, SLC25A11, SLC25A24, SLC25A4, SLC25A6, SLC7A1, SLFN11, SLK, SLTM, SMAD2, SMARCA4, SMARCA5, SMARCAD1, SMARCB1, SMARCC1, SMARCC2, SMARCD2, SMC1A, SMC2, SMC4, SMC5, SMCHD1, SMG1, SMN1, SMNDC1, SMTN, SNAP23, SNAPIN, SND1, SNIP1, SNRNP200, SNRNP70, SNRPC, SNRPD2, SNRPD3, SNRPF, SNRPN, SNTB2, SNU13, SNW1, SNX1, SNX27, SNX6, SNX8, SOD1, SON, SORBS3, SORD, SP1, SP100, SP5, SPAG7, SPAST, SPC25, SPCS2, SPG11, SPINDOC, SPR, SPTAN1, SPTBN1, SPTBN2, SPTLC1, SPTLC2, SPTY2D1, SQSTM1, SREK1, SREK1IP1, SRGAP2, SRP68, SRP9, SRPK2, SRRM1, SRRM2, SRRT, SRSF1, SRSF11, SRSF3, SRSF4, SRSF7, SRSF8, SRSF9, SS18L1, SSB, SSRP1, ST13, STAG1, STAG2, STAMBPL1, STAT1, STAT3, STAT5B, STAU2, STEEP1, STING1, STIP1, STK10, STK11IP, STK17A, STK24, STK26, STK3, STK38, STK39, STOML2, STRAP, STRBP, STRN, STUB1, STX16, SUCLA2, SUCLG1, SUGP2, SUMF2, SUPT16H, SUPT5H, SUPT6H, SURF2, SURF6, SUZ12, SYMPK, SYNCRIP, SYNE2, TACC1, TACC3, TAF10, TAF15, TAF6, TAF7, TAGLN2, TAP2, TAPBP, TARDBP, TASOR, TAX1BP1, TBC1D10A, TBC1D15, TBC1D22A, TBC1D4, TBC1D9B, TBCA, TBCB, TBCC, TBCD, TBCE, TBL2, TCERG1, TCF12, TCF25, TCF7, TCP1, TDG, TDP1, TDRD3, TDRKH, THAP11, THAP12, THOC1, THOC2, THOC3, THOC5, THOC6, THOC7, THUMPD1, THYN1, TIGAR, TIMM50, TIPRL, TJAP1, TK1, TKFC, TLE3, TLN1, TM4SF4, TM9SF3, TMA16, TMCO6, TMED8, TMEM209, TMOD3, TMPO, TMX1, TNFAIP3, TNPO1, TNPO3, TNRC6C, TOE1, TOMM40, TONSL, TOP1, TOP2A, TOP2B, TOPBP1, TP53BP1, TPI1, TPM2, TPP2, TPR, TPX2, TRAF2, TRAF3IP3, TRAFD1, TRAP1, TRAPPC10, TRIM24, TRIM28, TRIM33, TRIM56, TRIP12, TRIP13, TRIR, TRMT1, TRMT10A, TRMT10C, TRMT112, TRMT1L, TRMT2A, TRMT6, TRMT61A, TROAP, TRPT1, TSEN15, TSLIG3B, TSN, TSPYL5, TSR2, TSSC4, TTC1, TTC33, TTK, TTLL12, TUBA1A, TUBA1B, TUBA1C, TUBA4A, TUBB, TUBB2A, TUBB3, TUBG2, TUBGCP3, TUT7, TWF2, TXLNA, TXLNG, TXN, TXN2, TXNDC12, TXNDC17, TXNL1, TYMS, U2AF1, U2AF2, U2SURP, UBA1, UBA2, UBA3, UBA52, UBA6, UBA7, UBE2B, UBE2F, UBE2G2, UBE2L3, UBE2L6, UBE2O, UBE2R2, UBE2S, UBE2V2, UBE2Z, UBE3A, UBE4A, UBE4B, UBN1, UBQLN4, UBR1, UBR2, UBR4, UBR5, UBR7, UCHL3, UCK2, UFL1, UGGT1, UGP2, UHRF1, UIMC1, ULK1, UMPS, UNC45A, UNC93B1, UPF1, UPF2, UPF3B, UPRT, UQCRC1, URB1, URI1, UROD, USF1, USO1, USP10, USP16, USP22, USP3, USP4, USP47, USP48, USP7, USP8, USP9X, UTP14C, UTP15, UTP23, VAMP5, VAPA, VAPB, VARS1, VARS2, VASP, VAV1, VCP, VDAC1, VDAC2, VDAC3, VEZF1, VGLL4, VIM, VKORC1, VMA12, VPS13C, VPS18, VPS26B, VPS35, VPS37A, VPS4A, VPS4B, VPS51, VPS52, VPS8, VRK1, VTA1, WAPL, WASF2, WASHC5, WDHD1, WDR1, WDR26, WDR33, WDR37, WDR55, WDR7, WDR77, WIPF1, XAB2, XPNPEP1, XPO1, XPO5, XPOT, XRCC1, XRCC5, XRCC6, YARS1, YJU2, YLPM1, YTHDC2, YWHAH, YWHAQ, YWHAZ, ZAP70, ZBED4, ZBTB11, ZBTB44, ZC3H11A, ZC3H13, ZC3H15, ZC3H3, ZC3H8, ZC3HAV1, ZC3HAV1L, ZC3HC1, ZDHHC18, ZDHHC4, ZEB1, ZFAND5, ZFAND6, ZFR, ZGPAT, ZMYM2, ZMYM3, ZNF148, ZNF217, ZNF318, ZNF326, ZNF346, ZNF428, ZNF451, ZNF511, ZNF592, ZNF609, ZNF672, ZNF687, ZNF709, ZNF830, ZNHIT3, ZRANB2, ZZEF1

Column: CB-006-D5CB00017C-s003.xlsm-2023_05_09_5-Mapped_Genes
Genes (113): ACTA2, ACTBL2, ACTR1A, AHCYL2, AKR7A3, ALDOC, AP2B1, ATP2A2, BCL11A, CAMK2G, CASP3, CASP4, CBX3, CCT5, CDK11B, CDK2AP1, CELF2, CHD4, CLIC4, CLTC, CORO1C, CREBBP, CTBP2, CUL4B, CYFIP1, DDX17, DDX19A, DDX3Y, DNAJB1, DYNLL1, EEF1A1, EIF3CL, EIF4A2, EIF4G3, ENO3, EZH1, FAM120C, FASN, FLNB, FLNC, GIT2, GLUD1, GMFB, GNB4, GSK3B, GSPT1, HMGB1, HNRNPC, HNRNPH1, HNRNPL, HNRNPR, HPCAL1, HSPA4L, ILF3, IRF2BP2, KPNA1, MAP2K2, MAP4, MBNL2, MTA1, MYH10, MYL6, MYO1B, MYO1G, NACC1, NME2, NXT2, PABPC1, PAK1, PARD3, PCBP1, PCBP3, PFKFB3, PGK2, PITPNB, PLS1, PLS3, PPIA, PPP2R1A, PRKAA2, PRKCA, PRRC2A, PYCR1, RAC1, RBM23, RBM4, RHOA, RPL10L, RPL3L, RPS27L, SAFB, SHMT2, SLC25A5, SLC25A6, SLK, SMARCA2, SNRPB, SP1, SRSF6, STAG2, STK39, TLN2, TOP2A, TPM4, TRIM33, TSLIG3A, TUBA4A, TUBB6, TUBG1, UBE2A, UHRF2, UTP14A, ZNF564
